Gene lists read by software from the paper's tables and supplementary files (Rummagene). Names were converted to human gene symbols, whatever the organism studied; row order is not kept.

Genes (5): ABCG5 ABCG8 DYNC2LI1 PNLIPRP2 SCARB1
Column: 40246_2024_649_MOESM1_ESM.docx-2-Gene_Name

Paper: PMC11295598
